Source: Rummagene, which extracts columns of genes from supplementary tables. Genes are given as human symbols even where the study used another organism, and not in the table's order.

Genes (49): MALSU1 TMEM119 VDAC1 ITGA4 GRAMD2B TTLL1 BMAL2 IDE RAB40B MCU UBA5 PRKCZ FERMT1 TGFB3 MAP4K4 ST3GAL6 FAAH SELP C10orf71 DNAH10 BRD2 POGLUT2 SPRED1 SOX9 TRIM3 EFEMP1 OSBP2 PCYOX1L SPG7 NEK6 SLC25A21 CCDC92 SPO11 PHACTR3 MLIP PLXNA2 TMEM59L PER3 PIK3CD CAB39L DNAJC7 GTF3C4 EDA EXT1 NPHP4 UNC119 STOX2 CDC37L1 KLHDC8A
Column: mmc2.xls-Induced_set-Gene_Symbol
Caption: Table S1. Correlation of Increased Gene Expression in rev1 Cells with the Presence of Sequences Capable of Forming G4 DNA in a Region ± 1500 bp of the Promoter of the Gene, Related to the Results

Genes (43): TNNT3 CFAP52 EFNA5 LRP4 CX3CL1 SLC13A4 TOX2 IL4 PCDH9 IRAG2 CD274 RUFY3 ROBO2 ABCA3 PPL GRAP2 MAP4 CRBN RAI2 ZNF451 UMODL1 CD247 KCNJ1 SCRIB COMP FBXO15 COL5A2 CALD1 APOH B2M DMRT3 INO80 EYA4 NOS1AP SPATA7 MMP1 MSLN DTNBP1 UTRN TTR NCSTN TAL2 SLC22A15
Column: mmc2.xls-Control_set-Gene_Symbol
Caption: Table S1. Correlation of Increased Gene Expression in rev1 Cells with the Presence of Sequences Capable of Forming G4 DNA in a Region ± 1500 bp of the Promoter of the Gene, Related to the Results

Paper: PMC3145961
